Paper: PMC7605748
Source: Rummagene, which extracts columns of genes from supplementary tables. Genes are given as human symbols even where the study used another organism, and not in the table's order.

Column: mmc8.docx-1-D1; mmc8.docx-3-D1
Caption: Multimedia component 8
Genes (6): ACKR2 CENPX DIO2 DIO3 MAB21L3 UBA7
